Paper: PMC8573415
Source: Rummagene, which extracts columns of genes from supplementary tables. Genes are given as human symbols even where the study used another organism, and not in the table's order.

Column: Table2.XLSX-2_3_TF_motifs_-50_bp_ChIPseq-Motif
Caption: Click here for additional data file
Genes (113): PBX2, HOXB13, BARX1, HOXA5, FOXI1, EN2, KLF5, FOXH1, MSC, LMX1A, NOTO, GSX2, FLI1, MSX2, E2F6, FOXD2, ERF, ELK4, ESX1, POU6F1, LHX9, SP1, EVX2, FOXO4, VSX2, ERG, DLX6, HOXC10, NKX6-1, SHOX, HOXB2, NKX3-2, RAX, TCF3, LBX2, LMX1B, FOXL1, SRY, FOXG1, VAX1, MNX1, YY2, TEAD1, ISX, MIXL1, MSX1, GSX1, NKX6-2, EVX1, ELK1, PDX1, VAX2, VENTX, UNCX, PRRX1, HOXD12, RAX2, HOXA10, GBX1, TFEB, TBX21, HOXD13, ALX3, GBX2, MEIS3, HNF1B, EN1, CDX1, NR2F2, MLXIPL, HOXC13, SOX10, LBX1, SPDEF, LHX2, NRF1, CDX2, USF1, BARHL2, TFEC, HESX1, POU6F2, HOXC12, FOXO3, ISL2, ELK3, MGA, NR4A1, BHLHE41, NFYA, HOXD11, EMX2, EMX1, SOX9, VSX1, E2F4, SOX15, TEAD4, MEIS2, HOXC11, MEOX1, FOXP3, HOXA2, EHF, ETS1, FOXP2, MEOX2, LHX6, FOXD1, HOXB3, BSX, FOXO6, HOXA13

Column: Table2.XLSX-2_4_TF_motifs_-50bp_Prom-Motif
Caption: Click here for additional data file
Genes (58): HOXC13, RAX, MEOX1, HOXB13, PDX1, HOXC12, VENTX, UNCX, ISX, FOXD2, HOXA13, FOXO4, FOXL1, GBX2, POU6F2, ALX3, MSX2, HOXD13, PRRX1, MEOX2, HOXB2, CDX1, EMX1, HOXB3, HOXC11, FOXI1, LHX9, MIXL1, RELA, HOXA10, HOXD11, HOXA5, MNX1, VSX1, E2F6, VAX1, GSX2, TFDP1, SHOX, SP1, FOXP3, FOXG1, LMX1B, RAX2, VSX2, BARHL2, LBX1, HOXD12, LMX1A, VAX2, CDX2, NR1H4, NKX6-1, MSX1, NKX6-2, HESX1, GSX1, HOXC10

Column: Table4.XLSX-4_3_Core_DEGs_in_COAD-ensembl_gene_ID; Table4.XLSX-4_3_Core_DEGs_in_COAD-gene_symbol
Caption: Click here for additional data file
Genes (46): ID3, SMARCA1, SOX2, GFPT2, SULF1, HOXC8, GATA4, CDX1, PTH1R, CIAO2B, CRABP2, GPX3, NRP1, LLGL2, AKAP12, HEG1, CDX2, TBX4, STARD10, DPM3, GPR15LG, HOXC6, ZNF503, PRICKLE1, WASF1, GPX2, ROMO1, SFRP1, CA4, COX5B, EPHA4, FGFR1, PHLDA1, KRT5, HOXC5, RIMKLB, NKX1-2, CLIC4, COL1A1, MOGAT2, CUBN, ARID3A, COL5A1, AGPAT4, PLCL2, CLDN4

Column: Table4.XLSX-4_4_Core_DEGs_in_ESOBM-nd-ensembl_gene_ID; Table4.XLSX-4_4_Core_DEGs_in_ESOBM-nd-gene_symbol
Caption: Click here for additional data file
Genes (123): FGFR1, PRICKLE1, ENAH, KLHL26, HOXB1, CRABP2, GPR15LG, CLCN5, COL4A2, TTR, DHRS3, ST3GAL1, COX6B1, PCSK9, GPRASP2, GREB1L, MMD, STARD10, ARID3A, GFPT2, CA4, CLDN2, EMILIN1, CPZ, SEMA6A, HMGN3, GPX3, CDX2, FLOT2, WFDC2, CLIC4, VASH2, TLN2, CAPN6, HOXC8, GPX2, CPE, BMP7, PTH1R, SGSM1, RHOC, TMBIM4, MID1IP1, NKX1-2, ZNF503, STMN1, CASP6, UBA52, KRT5, SOX2, ANXA2, NRP1, LLGL2, SULF1, FBXO21, BBLN, KRT18, SYDE1, PLCL2, RPL35, TSPO, PHLDA1, CSTB, PSAP, THY1, RAB25, AKAP12, TBX4, ETS2, SP5, SLC35C1, CD248, PITX1, ZDHHC9, MAN1C1, LAMA1, CSRP1, PALD1, GSTO1, KRT19, AMFR, DPM3, CDX1, ZDHHC7, LARS2, EPHA4, S100A11, SPATA13, RABAC1, GAA, OLFML3, ITM2B, NDUFB1, RCOR2, ID3, WASF1, CUBN, HAPLN1, GATA4, BEX3, SFRP1, CNTFR, MOGAT2, AMOTL2, AKT1, PKDCC, DAB2, TLX2, RIMKLB, GPC3, MGAT1, GFRA3, SLC27A4, COL1A1, HACD1, HOXB5, UBC, PORCN, SHISA4, ID2, SMARCA1, PTN, COL5A1

Column: Table4.XLSX-4_5_Core_DEGs_in_ESOBM-lgd-ensembl_gene_ID; Table4.XLSX-4_5_Core_DEGs_in_ESOBM-lgd-gene_symbol
Caption: Click here for additional data file
Genes (118): UBA52, HCFC1R1, MAN1C1, CDX1, CLIC4, ARID3A, FBXO21, PSAP, SBK1, PITX1, CRABP2, ZDHHC7, HACD1, AMFR, SGSM1, TTR, LARS2, CSRP1, GPC3, FGFR1, GFPT2, KRT18, TMEM256, ETS2, SP5, CA4, COL4A2, CDX2, FURIN, ID3, CNTFR, DHRS3, CAPN6, LLGL2, PKDCC, ZDHHC9, STMN1, NDUFB1, CLDN4, ENAH, SOX2, OLFML3, DAB2, COL1A1, PTH1R, SMARCA1, HMGN3, KRT5, PCSK9, GFRA3, AMOTL2, SFRP1, MID1IP1, EPHX2, UBC, CSTB, TBX4, HOXC8, PTN, CASP6, RIMKLB, GPR15LG, GPX3, AKT1, CD248, DPM3, RPL35, TLX2, MOGAT2, STARD10, ST3GAL1, BEX3, SPATA13, WFDC2, GAA, PHLDA1, NDUFA3, RHOC, GPX2, THY1, NKX1-2, EMILIN1, SLC27A4, COL5A1, ANXA2, SYDE1, BMP7, RABAC1, TLN2, HAPLN1, EPHA4, TSPO, ID2, SHISA4, ZNF503, RCOR2, RAB25, CLDN2, COMMD3, GLDC, GATA4, NRP1, S100A11, GPRASP2, WASF1, PLCL2, SEMA6A, PALD1, SULF1, HOXB5, HOXB1, KRT19, PORCN, VASH2, ITM2B, AKAP12, MGAT1, MMD

Column: Table4.XLSX-4_6_Core_DEGs_in_ESOAD-ensembl_gene_ID; Table4.XLSX-4_6_Core_DEGs_in_ESOAD-gene_symbol
Caption: Click here for additional data file
Genes (116): ZDHHC7, ID3, RIMKLB, CACHD1, CLIC4, KRT18, SLC27A4, GATA4, WFDC2, CDX2, COL5A1, NDUFB1, SPATA13, GPRASP2, KRT5, STMN1, CLDN2, ETS2, GPC3, GREB1L, THY1, ID2, AKAP12, SOX2, TSPO, GPX3, NRP1, COL4A2, OLFML3, SEMA6A, VASH2, EPHA4, MMD, CIAO2B, PTH1R, UBA52, TLN2, ZDHHC9, PCSK9, SP5, LAMA1, BBLN, GFPT2, MAN1C1, PLCL2, SYDE1, DAB2, LARS2, EPHX2, RAB25, PTN, AMFR, ROMO1, SMARCA1, SFRP1, CLCN5, BMP7, COL1A1, PBX1, TMEM256, STARD10, FGFR1, COX6B1, AMOTL2, ST3GAL1, RPL35, CDX1, PITX1, AGPAT4, CSTB, CPZ, NKX1-2, ITM2B, CA4, HAPLN1, SULF1, PORCN, SGSM1, CRABP2, MGAT1, UAP1L1, NDUFA3, HOXB5, RHOC, CAPN6, HOXC8, SFRP5, TTR, FLOT2, CUBN, ANXA2, PKDCC, SBK1, WASF1, CASP6, S100A11, RCOR2, TMBIM4, GPX2, TBX4, COX5B, DHRS3, ENAH, HOXB1, ZNF503, GPR15LG, RPL10, UBC, DPYSL5, CD248, PHLDA1, EMILIN1, SHISA4, MOGAT2, SLC35C1, TLX2

Column: Table4.XLSX-4_7_Core_CDEGs_in_STOAD-ensembl_gene_ID; Table4.XLSX-4_7_Core_CDEGs_in_STOAD-gene_symbol
Caption: Click here for additional data file
Genes (44): HACD1, NRP1, TLX2, CAPN6, CSRP1, LAMA1, SLC27A4, CLIC4, HOXC5, CDX1, PHLDA1, WASF1, RIMKLB, FGFR1, PTN, ZDHHC7, PLCL2, NKX1-2, AKAP12, CASP6, CLDN6, EPHA4, ETS2, CNTFR, BMP7, SOX2, PLIN2, SMARCA1, S100A1, SEMA6A, ARID3A, SFRP1, GPR15LG, CA4, PSAP, RCOR2, MOGAT2, CLDN4, GPRASP2, GAA, CDX2, HMGN3, TTR, ZDHHC9

Column: Table4.XLSX-4_8_Core_DEGs_in_AML-ensembl_gene_ID; Table4.XLSX-4_8_Core_DEGs_in_AML-gene_symbol
Caption: Click here for additional data file
Genes (35): TTR, DAB2, RHOC, HEG1, CD248, FGFR1, AMFR, PITX1, ZNF503, CRABP2, GPRASP2, PBX1, SHISA4, KRT5, CA4, GLDC, MAN1C1, MINAR2, MMD, CRMP1, PORCN, EPHX2, ETS2, PSAP, PKDCC, GFRA3, USP50, PHLDA1, CAPN6, PAXX, SFRP1, PALD1, CDX2, PTH1R, PLCL2

Column: Table1.XLSX-1_2_Core_set_of_common_DGEs-ensembl_human_gene_ID_GRCh38; Table1.XLSX-1_2_Core_set_of_common_DGEs-ensembl_human_gene_symbol_GRCh38
Caption: Click here for additional data file
Genes (162): FLOT2, VASH2, PBX1, GNG3, AGPAT4, CLDN4, HACD1, COL5A1, RPL10, KRT19, CLCN5, SEMA6A, CIAO2B, UAP1L1, RCOR2, AMFR, HOXC8, USP50, ARL5C, GAA, GFPT2, TFEB, SHISA4, CSRP1, CACHD1, KRT18, COL4A2, EPHA4, PTH1R, KRT5, CLDN6, ITM2B, ZNF503, UBA52, CDX2, PAIP1, CA4, ROMO1, AMOTL2, TBX4, STARD10, TMBIM4, PAXX, ZCRB1, SGSM1, TLX2, BMP7, ANXA2, ARID3A, SBK1, WASF1, PALD1, HOXC6, PLCL2, SP5, DHRS3, PTN, AKAP12, TSPO, MMD, CAPN6, PITX1, APOA2, GPC3, SLC27A4, UBC, DPM3, FGFR1, TLN2, HEG1, CDX1, TMEM256, GPX2, GSTO1, NDUFB1, HCFC1R1, RHOC, KRTCAP2, CD248, RPL35, NKX1-2, MGAT1, LPAR1, RIMKLB, TTR, PRICKLE1, S100A11, PSAP, CUBN, EPHX2, PCBD2, PKDCC, HOXC5, CPE, GATA4, ST3GAL1, MINAR2, LARS2, CSTB, COL1A1, OLFML3, COX6B1, SPATA13, COX5B, CLIC4, GLDC, NRP1, PCSK9, FBXO21, KLHL26, ID2, DAB2, CPZ, ZDHHC9, BEX3, S100A1, STMN1, EMILIN1, BBLN, HAPLN1, THY1, SFRP1, SYDE1, SLC35C1, RABAC1, SMARCA1, NDUFA3, WFDC2, AKT1, ZDHHC7, ETS2, GFRA3, GPRASP2, GPR15LG, PHLDA1, ENAH, CLDN2, CNTFR, ENTREP3, LLGL2, LAMA1, PLIN2, MID1IP1, DPYSL5, FURIN, MOGAT2, RAB25, HOXB1, HOXB5, CASP6, ID3, CRMP1, CRABP2, COMMD3, MAN1C1, GREB1L, SOX2, SFRP5, GPX3, HMGN3, SULF1, PORCN
